Paper: PMC6402544
Gene lists read by software from the paper's tables and supplementary files (Rummagene). Names were converted to human gene symbols, whatever the organism studied; row order is not kept.

Column: v1.xml-Table_1-Gene
Genes (9): TUBA1A, TUBA1B, TUBA1C, TUBA3C, TUBA3D, TUBA3E, TUBA4A, TUBA4B, TUBA8

Column: v1.xml-Table_1-Alternative_name
Genes (5): TUBA1A, TUBA1B, TUBA1C, TUBA4A, TUBA8

Column: v1.xml-Table_2-Gene
Genes (9): TUBB, TUBB1, TUBB2A, TUBB2B, TUBB3, TUBB4A, TUBB4B, TUBB6, TUBB8
